Paper: PMC9903504
Source: Rummagene, which extracts columns of genes from supplementary tables. Genes are given as human symbols even where the study used another organism, and not in the table's order.

Column: 13020_2023_Article_713.nxml--Core_targets
Caption: as the core target, with the cutoff values of DC > 76, BC > 95**1**  Core targets of Rosa roxburghii Tratt fruit in the treatment of T2DMAKT1TNFSRCVEGFAEGFRCASP3MAPK3STAT3PPARGESR1mTORPTGS2MAPK1
Genes (12): ESR1 EGFR AKT1 PPARG MAPK1 TNF VEGFA PTGS2 STAT3 SRC MAPK3 CASP3
